Paper: PMC3750717
Gene lists read by software from the paper's tables and supplementary files (Rummagene). Names were converted to human gene symbols, whatever the organism studied; row order is not kept.

Column: v1.xml-Table_2-Gene
Genes (16): PPARG, GPD1, LEP, PPARA, DGAT2, GPAM, GYS1, SCD, ADIPOQ, PLIN1, PPARGC1B, CERS6, SORBS1, PPARGC1A, LPIN1, LPL
